Paper: PMC8924370
Source: Rummagene, which extracts columns of genes from supplementary tables. Genes are given as human symbols even where the study used another organism, and not in the table's order.

Column: fchem-10-843970.nxml--Gene_official_symbol
Caption: better understand the mechanism of LCF in the treatment of melanoma, we used Cytoscape 3.8.**2**  Potential therapeutic targetsTYRRAF1METBRAFPIK3CAKITAKT1MMP2TERTMDM2MAP2K1HRASCDK4VEGFAIL2CTNNB1CHEK2MGMT
Genes (18): AKT1, BRAF, CDK4, CHEK2, CTNNB1, HRAS, IL2, KIT, MAP2K1, MDM2, MET, MGMT, MMP2, PIK3CA, RAF1, TERT, TYR, VEGFA
